Paper: PMC9550834
Gene lists read by software from the paper's tables and supplementary files (Rummagene). Names were converted to human gene symbols, whatever the organism studied; row order is not kept.

Column: 41467_2022_33359_MOESM29_ESM.xlsx-Supplementary_Data_26-Unnamed_6
Caption: this study, we used Meerkat22 to identify structural variations to characterize SV (Supplementary Data **26**)  Supplementary Data 26
Genes (431): SMYD3, ZNF57, MTUS2, LRP1B, MGAT4C, TADA2A, GNPNAT1, ASIC2, ZNF385D, EIF2B3, ZNF93, PARVB, ERC1, ADAMTS2, BAGE, STXBP5L, DNAAF9, UBXN8, ANTXR2, KCNJ12, FNIP2, RPS6KA2, FRYL, COL22A1, DCC, BORCS5, FBXW4, MAML3, CNOT10, SGCD, HDAC3, FHOD3, KRTAP4-12, UTRN, GRID2, ZNF578, GPC6, SORCS2, SEC14L1, DMD, SYTL3, CBX5, BCLAF1, MYBL2, TTC39B, TCERG1L, SEMA3E, USH2A, KRTAP5-7, NBPF1, RNF38, STK32A, FBXW10B, TMEM192, BAGE5, EPB41, ARIH2, SVIL, FAM20C, RARB, BAZ2A, CYFIP2, DDX10, CMIP, PTPRD, CDKN2A, SH3PXD2A, TM4SF19, STK31, CPD, MUTYH, SNTG1, ART1, LVRN, NXN, CPSF1, HSPBAP1, ZNF701, SENP7, CNST, TBC1D16, ABCC2, RAB25, GNG7, DLGAP2, UCK2, MAPKAPK5, LHFPL2, SIRT3, TK1, RABGAP1, FAM219A, ZNF814, MTFR1, ZNF568, FHIT, PRKG1, TFDP2, NCBP3, CASR, PAPPA2, JAZF1, ANP32E, PIGN, METTL2B, ATRNL1, NBPF8, LYZL1, ANKS1B, JMJD1C, SLMAP, CFAP206, DRAM1, RBFOX1, TMEM248, CLN3, IL1RAPL1, NT5M, LRRTM4, CPNE4, FSTL5, POGZ, EXOC3L4, KRTAP9-6, IQCH, CHMP1A, CAMK1D, IBA57, DIP2C, UBXN7, FRAS1, PDPR, DPP10, SLIT2, SFPQ, SMPD4, EYA4, MACROD2, NBPF9, PCID2, MYC, GOLM2, CSMD1, MAP4, AQP7, DLEC1, TTC28, SYN3, STARD13, DCDC2C, SH3BP5, VEGFC, DNAJB6, MAPK8, GSPT1, MICALL1, VGLL4, DERA, PDXDC1, FBXO40, SUDS3, PATJ, PSG3, TSHZ2, TYW1, RPGRIP1L, PARP11, TUBA3E, KRTAP4-7, RNF125, CDK19, SRSF7, DDR2, PADI4, PPP2R2B, IMMP2L, EIF4G3, ASAP2, TENM4, NKD2, CNTN6, WWP2, XKR4, LINGO2, GRIK2, CPN2, HBS1L, LHX9, PCDH7, ZNF761, FGD6, DACH1, TTLL11, PLCB1, ZNF714, PCGF3, P3H2, GALNT13, NUP160, EIF2AK2, SPEN, NHSL3, ADCY9, GPR4, ALDH3A2, FGF9, PIAS1, PDGFD, NKAIN4, DMPK, SLC16A12, LRMDA, ALG5, PLEKHG1, ACAP3, MUC17, ADIPOR2, OBI1, DPP6, EFCAB10, ST8SIA5, PNMA3, TMCO1, FMN2, TMEM225B, ZNF268, PHLPP1, WWOX, CCT8, BANP, GSTM2, SIMC1, NOS1AP, VSTM1, ACOT11, CIBAR2, CFAP36, MROH2A, BCAS4, TJP3, BAIAP2L1, TMEM131, XAGE3, KIAA1217, MSRA, GPR158, GRK3, DNAH14, GREB1L, SMARCB1, LRCH1, EXD3, EML1, RPTOR, PPT1, MIGA2, LATS2, ALG14, SCUBE2, VMP1, SMC1B, ADGB, SPINK14, MINPP1, RBM19, LIN7A, CCDC32, RAB20, ACSM2A, ZNF28, DDAH1, PTPRN2, DYM, CTNNA3, MDGA2, KCNH5, AVL9, ATP6AP2, ADARB2, STX8, PC, SPTBN1, KRT37, SAE1, DCLK2, PDSS1, ZNF732, SLC2A14, PHF2, MKLN1, HELLS, MOSMO, RAB11FIP3, ARHGEF10L, TLL1, CNTNAP4, PTPN13, SEMA6D, ABTB2, FOXN3, SPC25, KCTD3, MCTP1, MYO9A, HS6ST3, REV3L, POTEF, TP73, ANKRD36, MAGI2, MRPL48, PDE4B, UBE2Q2, KIF5B, EYA1, DHRS4, UBAP1, DENND2B, ZNF765, CERS3, NLGN1, TACC3, KSR2, ABCC1, DLG2, NME7, BMP8A, AHNAK2, CDH4, CYP2B6, NAALADL2, RERE, DNAH12, NPAS1, EHBP1, RAP1GAP2, ZMYM4, SMG6, PCDH11X, C4BPA, ADK, ZYG11B, HSPA4L, GUCY1A2, STON2, TUBGCP2, ELP6, EGFR, ARHGAP39, EIF4B, TRPM2, NCAM2, IRS2, SLC2A1, PRKAR1B, ARHGAP31, ANKRD55, SMAD3, NUB1, DTNA, UBTD1, ZNF490, MUC3A, REEP5, PDIA3, SACK1F, WDR76, PTPN14, SGSM3, MLIP, PRAMEF1, TPTE2, RFX8, CLCN4, TSPAN9, ARHGEF3, STXBP5, FAM222B, LSAMP, ARHGAP8, OPRL1, DIP2B, ATRX, ALLC, RABGAP1L, CLSTN1, TDG, ST6GALNAC5, NUCKS1, PRIM2, MAD1L1, RREB1, ATAD3B, PLEKHB2, PXDN, ATP8B1, COX20, SERPINF2, F2, PRORP, RNF213, SUPT6H, CHODL, CACNA2D1, SLC35E2B, COL4A2, PHKA1, RHOU, LONP2, ATP11A, HIF3A, ARHGAP11B, SEC23A, PRH1, INPP4B, FAIM2, PRKX, ITGBL1, BBS4, FXN, MOXD1, GNG4, COQ8A, NDRG3, SEMA4A, WNK1, ARHGEF10, COL24A1, ZNF7, CNTN4, TPO

Column: 41467_2022_33359_MOESM29_ESM.xlsx-Supplementary_Data_26-Unnamed_11
Caption: this study, we used Meerkat22 to identify structural variations to characterize SV (Supplementary Data **26**)  Supplementary Data 26
Genes (432): JMJD1C, TBC1D31, IBA57, EPB41, FMN2, NXN, ERC1, PRAMEF2, RPTOR, CLSTN1, C4BPA, DERA, MSRA, SH3BP5, FRAS1, RNFT2, PHLPP1, C10orf143, SUPT6H, ATP11A, CSMD1, DCDC2C, DNAAF9, ZNF814, MYBL2, NME7, WNK1, DTNA, POGZ, SORCS2, GPC3, PRKX, FBXW10, GOLM2, PDSS1, NT5M, PPP2R2C, NRXN3, IRS2, BRIP1, ZNF780B, NDRG3, ADARB2, MKLN1, TACC1, BCAR3, ARHGEF10, DIP2B, MOSMO, ASB7, SLC22A3, PHF2, TJP3, AK9, TMEM50B, ZNF28, FNIP2, BHMT, TDRKH, MOSPD2, PSMD11, FAM219A, PSG5, BANP, ALLC, PRH1, SERPINF2, GNG7, TPTE, NUP93, F2, NBPF8, FAM20C, PARVB, NCAM2, ACSM2B, CNTNAP2, MLLT11, SPINK14, PCDH11X, GABRG3, MRTFA, C1D, SKA3, TRMO, LSAMP, TMEM207, GRIK2, BCAS4, CNOT10, CPN2, STK32A, COL22A1, SBF2, PLEKHG1, DLGAP2, GLIS3, ATP8B1, NAALADL2, EPHA6, HS6ST3, EXOC3L4, DMD, KCTD3, KRT38, SCAI, GPR4, UNC79, FXN, EYA1, CFAP206, ARHGAP39, LYZL2, UBXN7, SUZ12, AHCYL2, AVL9, CDH12, CARS2, UBXN8, LONP2, ZNF7, LRP1B, SORBS2, SPC25, CBX3, RIN2, INPP4B, BMP8A, ANKRD36B, TM4SF19, TTC28, KCNH5, ABTB2, RABGAP1L, SCAPER, NKD2, ADCY9, SPTBN1, CYFIP2, ATP6AP2, DSE, TTC39B, FOXO3, TRAPPC9, CNTN4, MROH2A, COL4A2, TLL1, TPO, DENND1A, DIP2C, NCBP3, ADK, BCLAF1, KCNB2, SGSM3, ZNF385D, TICRR, PARP4, FAM222B, ZNF568, RO60, TSHZ3, PCSK5, BUD31, PDE4D, ERC2, GALNT13, SRPK2, SLC2A1, DMPK, ZDHHC11, SLC35E2B, UNC5C, TMCO1, PHKA1, ITGBL1, SEMA6D, SGCD, SYTL3, LINGO2, PPM1A, AHNAK2, TTLL11, MDGA2, CSTA, NALF1, FSTL5, RPS6KC1, SH3PXD2A, FAIM2, HSPA4L, PCMTD1, GREB1L, SOX5, MAD1L1, STK31, ARHGAP11A, STON2, SIMC1, AMER2, TP73, MAP3K20, PCDH7, MRPL57, MAPKAPK5, CYP4Z1, SLC24A3, TFDP2, RNF213, FRYL, RFX8, GABRA3, P3H2, RREB1, DCLK2, TAF3, PC, XKR4, IL1RAPL1, MACROD2, ACOT13, MUC17, TNPO3, KRTAP9-7, FBXW4, RBFOX1, LRRC7, RAF1, MSANTD3-TMEFF1, GMEB2, LVRN, PLEKHB2, SLC9B1, CNTN6, RUNX1, OR4N4, CHTF8, CTNNA3, GPR158, PTPN9, DLEC1, ZNF808, SMC1B, CMIP, UBAP1, POTEE, DNAH14, TMEM248, MAML3, DYM, MICALL1, HSD17B11, PCID2, DNAH3, ARIH2, ACAP3, HSPBAP1, ABHD6, NBPF3, ZNF57, FHOD3, WDR76, BAGE, KMT2C, DPP6, HBS1L, MAP3K7, TUBGCP2, SNX16, CNST, JAZF1, GPR173, CHD9, GSPT1, CDH4, MAPK8, BTBD9, KLKB1, NBPF9, FGFR3, PCNX2, EGFR, VRK2, DCC, CEP135, MOXD1, CPSF1, MUC7, CNTNAP4, ABCC1, GRID2, MLIP, SGIP1, KRTAP5-8, EYA4, TYW1, MIGA2, SEC14L1, PRORP, NPAS1, VSTM1, GUCY1A2, EXD3, MTUS2, FLOT2, SMG6, FRMD5, COX20, AGR3, DNAJB6, RAP1GAP2, GPC5, TENM4, PRPSAP1, ZNF778, ATP8B4, EEF1AKMT3, UTRN, STX8, GRM5, ITGA9, EIF4B, HIF3A, PXDN, PIAS1, PTPRN2, FHIT, DGKB, DRAM1, EIF2AK2, MCMDC2, BLOC1S2, CYP2B6, ALDH3A2, PPT1, PTPRD, PPP2R2B, BLTP2, ADAMTS2, RYK, NRCAM, ASAP2, MGAT4C, ZNF268, ZNF813, LHX9, FMO5, MYO9A, CPNE4, SAE1, CDK19, ST6GALNAC5, ACTR3B, EAF2, CAMK1D, STIM1, RABGAP1, SEMA5A, ARHGAP8, FSIP1, RNF38, SIRT3, PIBF1, VMP1, CCSER1, PCGF3, TADA2A, GNPNAT1, MINPP1, RAB11FIP3, VGLL4, PAPPA2, CERS3, COQ8A, GALNTL6, SLC35F3, HOGA1, SLIT2, NRG1, SEMA3E, MUC3A, PRKDC, TRPM2, PCNX1, TTLL2, MLLT3, STXBP5, NUB1, ZNF468, UBE2Q2, DHPS, REEP5, CBX5, LRRTM4, ADIPOR2, SPEN, ZNF490, ASIC2, TMEM192, RPS6KA2, ANKRD36, MTFR1, PADI4, ZNF431, TCERG1L, LRRK1, NT5DC1, TBC1D16, BORCS5, CRTC3, SMARCB1, SNTG1, MYC, GRK3, PRIM2, UBE2L3, KRTAP4-12, WWP2, CHMP1A, TMEM225B, WWOX, TRIM55, TMEM131, E2F6, MYLK, NOS1AP, ALG5, SMAD3, OPRL1, FGD6

Column: 41467_2022_33359_MOESM11_ESM.xlsx-Supplementary_Data_8-Unnamed_14
Caption: HPV1**8**  Supplementary Data 8
Genes (6): ANKRD12, INPP4B, MYC, FGFR3, NDUFV2, NR4A2

Column: 41467_2022_33359_MOESM11_ESM.xlsx-Supplementary_Data_8-Unnamed_15
Caption: HPV1**8**  Supplementary Data 8
Genes (7): ANKRD12, EPHA6, USP3, PSMD7, CNTNAP4, MYC, CYRIA

Column: 41467_2022_33359_MOESM22_ESM.xlsx-Supplementary_Data_19-Unnamed_6
Caption: of only 4.3% in SCCC samples (Supplementary Fig. 27a and Supplementary Data 18 and **19**)  Supplementary Data 19
Genes (463): CHMP1B, SLAIN1, POU3F1, THNSL2, SLC25A12, DLG2, BNIP5, GTF2E1, GRIK5, MUC4, DSPP, IMPA2, FGGY, ZNF98, CYP2W1, RIMKLA, TUBB6, PDHX, GEMIN5, CMTR1, NXN, CDK5, PLAGL2, NIFK, CFAP161, ACTR3C, TMEM59L, PDGFRL, MAP3K15, KCNK13, SHANK1, KRT27, KMT2A, UBTF, IRX2, SLC4A1AP, PRPF40A, RPA1, IGF2R, RALGAPA1, MTCL2, GHR, DCTN1, DGKK, CC2D1A, BDP1, ZNF404, SIDT1, KRT6C, RBM4B, BSG, PTK7, ZAR1, CHUK, CUL4B, TPM1, AQR, APBA3, RASGEF1B, ADRA2C, FMN2, RYR1, HMGCR, SLC9A1, KIF1A, PPP1R13B, RFPL3, CBX6, GIN1, TP53, CDC25A, SLC2A8, FBXL20, MAGEA3, TRIOBP, SLC16A5, ZDHHC13, ZNF599, GUCY1A2, GLE1, MUC12, ATP2C2, MBD4, TCEAL3, SH3GL2, MAP3K9, TRANK1, MYO5C, ITLN1, CACNA2D3, KIF15, EDEM3, ADAMTS20, MITF, HTR2C, RUFY1, A2M, UBE3B, RAB3GAP2, ASNS, CHD9, TARM1, PLAU, LRIT2, RAB29, SLC35F4, PWWP2A, P2RX6, AFDN, MAPK11, KLHL17, SHISA9, MECOM, ATAD2B, ZNF335, CDK5RAP2, RPTOR, SLC2A10, RALA, POU6F2, TEDC1, DNHD1, MBLAC2, VTI1B, ERCC6, BRSK1, CXADR, UNC13A, PPIG, DAAM1, ACTRT2, TMEM120B, TNFRSF10C, ABTB3, ZNF737, CUX1, COL4A5, TTYH2, NPEPPS, CTF1, KIR3DL1, ZNF782, GPR160, RBPJ, ANK2, RABGAP1, NEO1, ACLY, PKHD1L1, KLHL34, KRTAP10-2, ARHGAP31, ALDH7A1, PRPF18, CNTN5, ILF3, GPATCH1, ZNF469, PTH2R, PFKFB3, CAMLG, TCOF1, ZNF133, ATM, COL20A1, ZBTB11, MKNK1, UBL5, OGN, LRRC17, PRDX4, SLITRK2, RIPPLY3, PCDHGA3, SETD4, MYH1, DGCR8, ADGRE2, MNAT1, FSIP2, SSH1, MTMR10, MON2, CCDC134, PROKR2, APEH, ANKRD18A, KLHL27, DYNC2I1, SOX17, TMEM268, CRTC2, BRAF, SLC7A3, ZNHIT6, KRT82, ITSN1, AHI1, FAM120A, SH3KBP1, CATSPER3, RIMS1, SPHKAP, INCENP, PARD3B, ESX1, RFX1, EXD2, LTV1, KLF15, KIF2B, SOX12, CEACAM7, POLM, SLC30A1, PCK1, RBBP8NL, NHLRC2, DGCR2, PCDHA2, RPGR, RAPGEF3, NPAS1, SLC7A10, LAMB3, OGA, ASCL2, UBA5, MACF1, NOL10, IL17RD, CADM3, MAT1A, CENPH, EP300, ZCCHC2, TUFM, TNRC6A, PSME1, ASCC2, KLHL21, TUSC2, GABRQ, JAG1, ABCF3, BCHE, RUBCN, RTF1, VCL, NOB1, USP34, ODF1, PXK, POLK, MAGEB1, MBNL1, GAS6, SMIM24, KRT18, GCK, MORC2, IGF1R, MYL5, COL3A1, P4HA1, NOBOX, SCLT1, NUDC, ZNF841, ANKRD11, PTK2, APOB, TONSL, VGLL3, HERC2, BRPF1, NCOA3, NKD2, NANOS1, LRCH2, FLG, CYFIP2, MMS22L, ZNF600, SWI5, RANBP9, OBSCN, SEMA3B, AEBP1, OR2T4, SETD2, BBS9, KRT25, LDLR, USP49, MAGI2, ESPL1, SREBF1, SLC5A9, RBFOX3, PLK3, SEMA6D, STOML1, ZNF835, THSD7B, POLR1G, AP2B1, MIB2, SMAD7, EPX, KRAS, CTSG, ZNF208, UNC5A, ARID1A, ITGB1BP1, UNK, XIRP2, PIGA, USF3, TGFB1, C6, PAK5, MICU1, ATP5MF, MDGA2, PCK2, KCNA1, CHPF, SERPINA10, NSMCE3, LRTM3, ERMARD, CLCN5, ALMS1, GNB1L, USP42, ZNF518A, GARIN3, CEND1, BRD8, RTP2, SUSD2, DYNC2H1, SIN3A, KLK6, IRF2BP2, CHD1, SH3RF2, LCK, TACC2, GPN3, ZNF106, SLC17A2, POU2AF2, PCDH15, FCRL6, DNAAF2, XKR8, SCN4A, EIF2A, STXBP5L, RAVER1, OPN5, FREM1, MAP4K2, PCSK1N, ADAMTS14, FBXL8, CLPTM1, DCBLD2, CCKAR, HOXB13, NLN, MMADHC, ITGAV, SIPA1L3, SLC5A2, BRF1, ATP2A3, MAMSTR, HRH2, ICAM1, ARID3A, SPATA31H1, OR5K4, DNMBP, QRICH2, KRTAP13-2, TMEM198, RFK, WBP1, MCM9, RNF112, ZNF584, NNMT, ACAP2, DOCK6, ADGRB1, DIXDC1, CHCHD7, GPC5, MAN2A1, CUL2, MUC16, AMOT, CCNT1, NEB, DYNC1H1, USP46, BASP1, FCER1A, SRSF4, GATD1, ESPNL, ZNF99, EFCAB6, KRTAP5-2, SLC6A6, RPSA, AMN, LAMA5, TCEAL7, PXDNL, APOBR, MGP, MAFF, RRP1, ZSCAN1, SI, CFAP206, ZNF382, IRX3, KIAA1755, SMC4, CASKIN1, TIMM8A, SLC9B2, HDAC9, PCDHGA5, LRBA, NDRG1, SLC38A8, OR10A6, RESF1, TMEM121, AMPD1, MICAL3, SNRNP200, CHM, ARHGAP26, IGSF9B, OCM2, NLRX1, DMXL1, ANKRD23, BICDL2, ZFP2, SIGLEC1, FSD1, SPDYE1, ITGA2B, PIK3C2B

Column: 41467_2022_33359_MOESM30_ESM.xlsx-Supplementary_Data_27-Unnamed_2
Caption: SOAPfuse39 pipeline was employed to identify and visualize human endogenous gene fusions (Supplementary Data **27**)  Supplementary Data 27
Genes (12): ANKRD12, COL22A1, FGFR3, FABP2, CCDC14, GKAP1, PARG, C19orf47, SRPK2, TSPAN5, RERE, PARD6G

Column: 41467_2022_33359_MOESM30_ESM.xlsx-Supplementary_Data_27-Unnamed_7
Caption: SOAPfuse39 pipeline was employed to identify and visualize human endogenous gene fusions (Supplementary Data **27**)  Supplementary Data 27
Genes (11): ODAD2, BMS1, CYRIB, EFCAB10, TACC3, MLLT11, KIF27, ARLN, RPL39L, AKT2, NDUFV2

Column: 41467_2022_33359_MOESM10_ESM.xlsx-Supplementary_Data_7-Unnamed_1
Caption: VCS (83.3%, 125/150), and WGS (68%, 11/16). Meanwhile, the HPV16 infection rates were 38.0% (**7**)  Supplementary Data 7
Genes (153): ERBB4, DDX27, TUBB4B, PRPF38B, MED12, THOC5, LIFR, RPL21, TUBGCP2, PSMA7, BCL11A, BACE2, ARHGAP26, CEACAM7, IQGAP1, MYCL, NSD3, DGCR8, NFKB1, BCL6, CSNK1A1, U2AF1, LZTR1, GATA1, FOXO4, GOPC, FBXO11, CEACAM5, USPL1, HSD17B10, MAPK1, MSH6, GTPBP4, NR4A2, EHMT1, SS18L1, MYCN, SOX4, CDC45, TAL1, SOX17, PAK1IP1, BCL9, SOX2, GBA2, SDHAF2, NIN, CEACAM3, FAU, KAT6B, SRSF7, YWHAE, MYH9, MITF, RPS12, NF2, PRDM1, MAX, SKA2, CRTC3, FANCE, BLNK, STIL, SUFU, ANKRD35, CLTCL1, RANBP1, JUN, SMO, MTHFD1, NFIB, NEDD8, GTF3A, CENPI, WDR36, NONO, OGT, REL, ANKRD17, NR4A3, CLNS1A, HUWE1, SPDEF, ANKRD22, PES1, DPF2, ANKRD7, PSMD3, ERG, CKAP5, SNRPC, WAS, CEACAM6, PPIL2, CEACAM4, LPP, SMC1A, MYC, SEPTIN5, CDX2, ANKRD13B, TRIM8, NARS2, SERBP1, CDH11, FANCF, DRAP1, ROS1, HRK, DDB1, MTCP1, ASCC3, MYB, ANKRD34A, TAF1, UNC13B, ANKRD55, TET2, VCP, FANCG, POLG, EXT2, GBF1, NOTCH1, SF3B2, RMND5A, CEACAM21, IDH2, MECOM, CDC25B, PTK6, LCP1, LRP4, FGFR1, WT1, NDRG1, NUP160, MLLT10, WDHD1, EDF1, AFAP1L1, DUT, SOX7, CREB3L1, GPHN, CSE1L, NFKB2, SOX15, STAG2, METAP2, SYT13, BTK, TFE3
